Source: Rummagene, which extracts columns of genes from supplementary tables. Genes are given as human symbols even where the study used another organism, and not in the table's order.

Genes (8): CD163, CD209, CD80, CD86, MRC1, TLR1, TLR4, VEGFA
Column: ijms-21-00736.nxml--Unnamed_0
Caption: All obtained flow cytometry data are also summarized in **Table 1**  Percentage of HBC and THP-1 macrophages positive for indicated polarization markers upon M1 and M2 stimulation in comparison to untreated cells. For each cell type, five individual experiments were conducted. In the case of HBCs the five individual experiments equal five different cell isolations, i.e., donors. 2-way ANOVA with Dunnett’s post-hoc test was used to test statistical significanceCD163CD206DC-SIGNCD80CD86TLR1TLR4HLA-DRVEGF

Paper: PMC7038058
